Paper: PMC5120809
Gene lists read by software from the paper's tables and supplementary files (Rummagene). Names were converted to human gene symbols, whatever the organism studied; row order is not kept.

Column: pone.0166916.s007.xlsx-Sheet1-TSPAN14
Caption: merge with the lysosome. The genes that fall in both groups are shown in **S5 Table**  Genes that were identified as promoting growth and invasion whose absence likely cause the SCV to fuse with the lysosome.(XLSX)  Click here for additional data file
Genes (42): IGFL1, GKN2, WDR86, KANK4, ZNF678, DRC7, EIF3J, CEP152, RAB1B, ARX, CYB5D2, FOXRED2, PGBD4, RNF168, ZNF586, APLF, LCE1C, TGIF1, GRIK3, JMJD8, ATP6V0D1, KCNC2, MAGEB6, GSX2, VTN, PRR22, ZFP1, RHOV, BCO2, PEDS1, MIER3, XYLT2, GPHA2, MTMR3, CPNE5, FRMPD2, ABHD3, RNMT, KCNK7, IK, TMEM170A, TTC16

Column: pone.0166916.s005.xlsx-Sheet1-Symbol
Caption: are involved in potassium ion transport. The members of these subnetworks are described in **S3**  The list of genes in the first subnetwork.(XLSX)  Click here for additional data file
Genes (92): GRIK2, HCN1, MFSD2A, KCNC2, KCNA4, ATP12A, SLC12A1, FKBP15, NDUFS6, NDUFB7, SLC24A2, NDUFAB1, SLC38A11, SLC22A6, ATP6V1G1, KCNK7, PCTP, KCNQ5, SELENBP1, SFXN3, ASIC1, MON2, ATP6V0D1, NDUFA5, GABRB1, SLC25A41, RAB1B, SLC6A4, ATP7A, GRIK1, KCNG2, SLC28A1, ERGIC1, KCNG4, NDUFA10, PITPNA, ATP10D, RAB18, SEC14L2, SLC10A7, KCNA7, SLC35A3, KLHL24, KCNC4, TF, SLC36A4, QKI, BTBD1, SLC24A4, TFR2, KIF18A, FYTTD1, ATP4A, THOC2, RAB11B, CNGB1, KCNA1, RINT1, GRIK5, SLC38A10, ZBTB4, RAN, HCN4, SLC35F2, SLC41A2, KCNIP2, SLC19A1, ZBTB26, P2RX5, KCNK13, CLCA1, HEPH, CHRNA4, FXYD2, LTF, GRIA1, SLC1A5, KCNJ2, ARHGEF25, CNGB3, RIMS1, MAMDC4, ETFB, NUP62, SLC9A7, PANX1, GRIK3, NAPG, PTPRC, CLDN16, KCNQ3, TRPC6

Column: pone.0166916.s006.xlsx-Sheet1-Symbol
Caption: in potassium ion transport. The members of these subnetworks are described in S3 and **S4**  The list of genes in the second subnetwork.(XLSX)  Click here for additional data file
Genes (29): KCNK13, KCNJ2, KCNIP2, SLC38A10, ATP12A, SLC10A7, ATP6V1G1, KCNQ5, FXYD2, ATP4A, ASIC1, KCNK7, KCNG2, KCNA7, KCNQ3, KCNG4, KCNA1, SLC38A11, ATP6V0D1, SLC24A4, HCN1, KCNC2, SLC24A2, MON2, KCNC4, SLC12A1, SLC9A7, HCN4, KCNA4

Column: pone.0166916.s003.xlsx-Sheet1-Gene_Symbol
Caption: identified as facilitating S. Typhimurium entry into MCF-7 cells. These genes are described in **S1 Table**  The list of 633 hits and their annotations.(XLSX)  Click here for additional data file
Genes (623): GKN2, PIGH, NAPG, PANX1, ZNF823, CCDC178, CEP152, CCDC170, ZCCHC10, KAT2B, PPM1L, CMTM8, AFF1, ADAM21, EVA1C, CANT1, PIGN, AASDHPPT, ATP7A, MLKL, FRYL, POLDIP3, SLC22A6, CTAGE6, AADACL2, PGC, NCKAP5, PLEKHA4, L3MBTL3, TRIM2, TNMD, MTREX, SACS, FXYD2, MSI1, AGO1, TRMT2B, FKBP15, KCNC4, NICN1, MSGN1, TLR5, KRT17, GOLGA6L1, CAB39, CDT1, THOC2, UBLCP1, KRTAP1-5, PPM1F, AASS, S100Z, SLC9A7, PPWD1, HPSE2, DHX36, FAM20A, MRM2, KANK4, TTC16, RDH16, NHLH2, VPREB1, RSBN1, CHRNA4, CLDN11, IGSF9, NIT1, TMEM47, ARHGEF25, PAQR3, SNTG2, PIGT, RNF168, ZNF891, RPUSD4, CYP27A1, SPTLC2, USP29, C1orf21, CFAP47, NFATC3, LIAT1, ZEB2, TMEM164, QPRT, DNAJA3, CXorf38, DCHS1, SOX13, EIF1AY, CPSF3, UTRN, SLIT1, TGIF1, PPP1R16B, SCGB2A2, ZSCAN31, RAB27A, RASEF, CLDN16, RIMS1, TDRD7, ZNF592, ATXN7L3, PDCL, UBE2D2, BRD8, NOLC1, SPDYE5, CYP2C9, STOML3, RAMAC, ADSS1, GOLGA6L4, ACAT2, RRP12, TGS1, ITFG1, TEKTL1, ASIC1, IARS2, LDOC1, BPHL, CLPB, VAT1, SUSD5, AVL9, PPME1, SLFN12L, GSX2, SACM1L, MAVS, TF, INTS5, PRDM16, EMC2, DEGS2, MFAP3, KCNG4, DPH6, MUC7, DRC7, CA8, OSCAR, CYP26C1, MAGEA4, EIF4E2, MIER3, PEDS1, TMEM126A, SCAF4, FYRD1, SLC25A41, TAF9, ZHX3, KRT31, TTC28, RPEL1, SHISA9, CD101, GON4L, GRIK1, CCDC172, C16orf82, KIF18A, GRIK2, SSNA1, CPNE5, SMIM11, TBX4, NBPF3, SYT16, ABHD3, ATP6V1G1, LGALS7, CCDC60, CASP5, NOXO1, ISG20, PDILT, TTI1, SLC36A4, PLEKHN1, NDUFA10, SLC24A2, FAM117A, PAF1, P3H1, TFAP2D, ZNF432, DUSP3, HS6ST2, PPFIA2, PDRG1, NDUFA5, MTAP, GPRASP3, RAB1B, MON2, SEC14L2, TMUB2, CYP4Z1, HEPH, DUSP11, KCNQ5, HDHD2, RNASEH2C, CMTM4, ACOT9, ZNF678, FAN1, COMMD6, FYB2, PBX4, TRMT5, SPMIP9, HAUS6, GCDH, NRF1, FAM3A, NFE2, LARP4B, NCOA1, OR6V1, JMJD8, PALLD, LPP, SLC1A5, CPNE6, DKC1, MIS18A, CCDC142, RBM47, ZNF250, EIF1AD, NFYC, RHOV, YPEL5, LCP1, NFYB, HDAC7, PYGB, GPN2, HCN4, BLTP3A, ENTPD4, UVSSA, PSG4, MAGEE1, OXCT2, SCAF1, KCNA4, ZG16B, PDE6H, PTPRK, CALML6, MICA, DOHH, IARS1, FSD2, MOSPD2, FGD3, DPH5, KLHDC10, CDC25C, AMMECR1L, CDY1, SLC19A1, ORC1, ATP6V0D1, NDUFB7, SAXO6, WDR54, REEP1, LMNB2, ATP4A, ELOVL2, ZDHHC15, HAMP, EXPH5, ZNF586, BTBD1, SESN2, SLC28A1, HCN1, INO80B, ATP12A, RB1, DCUN1D5, RNF148, PPAN, ZCCHC14, KCNK7, CASZ1, KRTAP17-1, LBH, PYROXD1, ERGIC1, OGDH, NR0B2, SLC41A2, URM1, MUC5AC, WDR86, PNKP, KRT20, TFR2, LARP4, GARNL3, ARPC5L, MARCHF5, MT1A, KATNAL1, GPHA2, TCF4, METTL25, DUSP12, NDUFAB1, TSGA10, EIF3J, TRMT11, TERF2IP, MGAT3, MYH1, ETFB, MT1X, MT3, PCTP, OAZ3, FOXRED2, OCIAD1, NDST3, FMR1NB, PPP1R3G, MNT, ENPP4, SELENOT, HAP1, PXDNL, ZBTB4, GRIA1, BTNL2, SMAP1, MFSD2A, NOA1, IL4I1, ARHGAP24, CIITA, SAMD15, ATP10D, SQOR, SLC35G1, PIMREG, BCO2, TXNDC17, RNMT, SH3BGRL2, OR52R1, MAMDC4, EPG5, PITPNA, DCDC2, ARL3, MTCL1, MAPRE3, VMAC, KCNIP2, PPP1R2, ZMYND19, CHPF2, MARVELD3, ACO1, SH3RF1, STOML1, SOX5, KLHL24, RICTOR, GGTLC2, CRIPT, HERC2, NOS1, RPL13A, PPP4R3B, PTPRC, LTF, OTULINL, CNGB1, MFGE8, OR2T10, ZC3H13, BPNT2, OR52W1, ZMYND12, APLF, PROCA1, COMMD3, TBPL1, CYP3A5, ENPP2, GABRB1, UBA3, ARL2BP, IFIT1B, ALKBH4, ANKRD16, CEMIP2, FEZ2, TUBA4B, ARX, RNF170, IK, TRMT10C, SLC38A10, SPACA1, SLC24A4, NCF1, C4orf17, UBL4B, MEPCE, PBX3, NIBAN1, NDUFS6, TM2D2, ZFP1, SLC35F2, HSPB3, TMEM170A, GCAT, HS2ST1, PTP4A2, SWAP70, PRR22, SLC6A4, DCLRE1A, CD300LG, MED21, SH3PXD2A, LCE1C, MGAT5, SRCIN1, ARFGEF3, TSPAN14, GSE1, EML2, XYLT2, SLC38A11, IL23R, ZCCHC3, KNOP1, RNF213, MPIG6B, TAPT1, JAML, NFKB2, PDHA2, SLC12A1, PCYT1B, SPDYE1, NRBF2, KCNA7, C10orf120, FRMPD2, NUP62, B4GALT3, GCNT3, ZNF100, TKTL1, FYTTD1, SPATC1L, H3-5, USHBP1, GOLM2, PAH, DIRAS3, RAB11B, CYP2E1, FOCAD, SMCP, NHLH1, ZNF782, RTL9, ATP5MJ, INTS14, PRRC2A, IGFL1, ZBTB26, CBX7, SARAF, QKI, LYNX1, RECQL5, DCAF5, KRT75, METTL8, MBTPS1, FIRRM, EXD3, CLDN6, CCM2, ATG2A, ARB2A, ADAD1, PABPC1L, FNBP1, PGBD4, PIP, GRIK3, CYP2B6, UFL1, KHNYN, MTMR3, TTC21A, MTMR10, SEMA5A, RPRD2, PPP2R2A, ANKRD13A, NKX6-1, MTMR7, MKLN1, LGSN, TSC22D4, RAN, ST3GAL5, MPDU1, SFXN3, SLC10A7, ZDHHC18, SELENBP1, PHLPP2, RCOR1, SF3A1, PPP1R14A, B3GNT5, IL20RB, ZIC4, NFIL3, CNGB3, REEP6, AKR1C8, RAB18, IL18BP, CCNT1, BTNL9, MGLL, METTL27, PCNX1, GGPS1, SAC3D1, OCLN, RNASE7, FCGBP, CLCA1, TMEM116, RINT1, BICRAL, DEFA3, VTN, FBLN7, P2RX5, ACIN1, KCNA1, MMP25, SNRNP40, KCNQ3, SPRYD7, B3GNT9, PYHIN1, TRIM47, NFKBIL1, NPAT, GRIK5, MAGEB6, FKBP5, MON1B, CD164, CYB5D2, DDHD2, MTFR1, CCDC181, CHST13, ADAMTS20, CXCL16, KCNC2, VAMP4, CNTNAP5, OR52J3, TRIM64, BNIP3L, ERBIN, MPP7, MYF5, NR2F2, TREX1, KCNJ2, ZNF562, LRRC4B, PSD2, MNDA, KCNK13, AFF3, LRCH2, SLC35A3, ARHGEF12, DUSP15, KCNG2, SRP9, DOCK8, CTRB2, KANSL2, RPGRIP1L, RETSAT, TDRD3, MAGI1, ANKRD49, PF4, CD6, BNC2, TIGD1, FKBP11, HPDL, TRPC6
